Paper: PMC8102483 (part 5 of 9)
Gene lists read by software from the paper's tables and supplementary files (Rummagene). Names were converted to human gene symbols, whatever the organism studied; row order is not kept.

Column: 41419_2021_3724_MOESM8_ESM.xlsx-EpD_Spinous_CtrlPsor_DEG_SigUpG-Unnamed_0
Caption: chart in (Fig. 3D) and all differential expression data was listed in (SI Table **4**)  Supplementary table 4
Genes (2037): DPF2, WDR77, OARD1, SUFU, COMTD1, LTF, TCERG1L, CAPN7, BACH1, CWH43, PPP1R21, PLPP1, UNC50, TRNT1, FUBP3, HNRNPA3, PSMC4, GLRX2, ATP6V0B, FBXL5, TMEM222, YEATS2, TMEM160, FAM217B, COMMD1, SMPD1, S100PBP, FAM174C, ERAL1, WASHC2C, SACK1A, GALK1, POLR1A, TRIM28, NDUFAF2, UBL5, PTTG1, ACSS2, RBBP8, MRPS18A, CHI3L1, OTUD6B, PHF14, APIP, IFI27L2, PFDN6, LYN, ARMC8, SERPINB3, SCNN1A, FGD2, NDUFS7, C1S, CSTA, PTPN6, PPHLN1, SKA2, CYB5R2, COPZ1, SERPING1, MYCL, ABLIM2, GRN, ISOC2, FOXP2, AQR, DHX30, MPHOSPH6, HIPK2, GTF3C6, GJB6, NUP42, DMAC2, BAX, APRT, CNOT12, RNF185, C11orf24, QRSL1, PCYT1A, TPM4, TDRD3, EXOSC3, ERICH1, EXD3, ABHD17A, ATP5ME, MRPL9, LSM7, ESCO1, STAP2, HDDC2, TENM4, IFT122, KIN, BTBD3, RPL26L1, CASP14, SGSH, DNAAF9, UFL1, VPS29, TRIM13, ALOXE3, EPGN, KRTCAP2, UNC13D, NDUFB4, RBM22, ATP13A1, GAB1, PUDP, EPHA1, H2AC8, ADCY3, ATXN10, FAM222B, VPS35L, SLC25A10, KLHL28, ZNHIT2, NVL, MSL2, PPIP5K1, PHB1, RSU1, BRAP, GUSB, TCERG1, MBD6, PEX1, EPB41L5, POLR2I, L3MBTL2, COPS6, LDLR, FEM1C, TIMM8B, ORMDL2, TRMT13, RHBDF2, RAB11B, NELFB, PSMB10, RBM28, PNPLA3, PSMB6, ALDH3B2, CAPRIN2, ATE1, ARMC1, MRPL32, METTL16, PAK6, MGMT, PSMG2, RARS1, ACLY, LRP8, PHYKPL, ZC3H3, MITD1, TMEM54, TNFSF10, GPS1, H2BC15, EIPR1, PICK1, VARS1, CHD8, C6orf141, NOL7, NSD1, NDUFAF8, NHP2, DDX50, RPL22L1, TRAFD1, EML3, NDUFAF1, CAPN1, FAM110A, STT3A, PGM2, STK39, GRSF1, XPO6, EPHA6, SYNRG, MTPAP, DPP6, SRGAP2, WDR41, CFAP45, PSMC5, MCTP1, FAM89A, AHI1, GLTP, NUAK2, COPB2, TMEM185A, IL33, HDAC10, SLIRP, NICOL1, COG2, SPTLC3, WDFY2, RNPEPL1, SKIC8, GBP3, COQ9, MICOS10, PPME1, PPIA, TAF10, S100A6, PSMG4, ATG3, KRT16, TASOR, RIGI, C1RL, AHCY, SERPINB1, NDUFAF3, CCDC12, COBLL1, CBR3, NRBP1, A2ML1, PRPSAP1, SQOR, XIAP, C1QBP, IL36G, EHD1, EIF2B4, MTERF1, INO80B, ACTR3C, GIPC1, NTMT1, CLCA2, CALB1, ANGEL2, USPL1, XAF1, IQSEC1, PSAP, SZT2, NLRC5, NSMCE4A, RHBDF1, CASP7, TMEM154, PPA2, EXOC6, TOMM40, CPTP, MRPL16, MANBAL, DPH7, BTBD10, ATP5F1A, ZNRF2, SLC44A1, NSDHL, FARS2, VEGFB, PWWP3A, ACBD6, ACADVL, PCBD1, ACOT7, UBE2Q2, ARFIP2, B3GALNT2, ZNF823, RFTN1, DENND1B, RNF34, EHMT2, SACK1H, MID1IP1, SFXN1, NUBPL, DCAF13, SNRPF, CATSPERB, IFI27, TALDO1, MDH1, TRMT112, ILKAP, ZNF706, ZNF438, ZFYVE27, GALE, BRIX1, ASL, DNPH1, COX7C, BLOC1S4, RGCC, NAE1, CFAP298, SPRR1A, HACD2, PARK7, EBPL, MACO1, HDAC3, ZDHHC12, UBE3C, MMP14, TTC39A, PRKRA, UCHL3, ACOX3, STARD3, POLR3G, FLYWCH2, RPS19BP1, RAPGEF4, VTI1A, ISG20L2, SLF2, RSBN1L, LTV1, SERPINB4, TUBG2, DUSP23, COX17, LGALS3BP, BORCS6, FAABTP, ATP11B, ANAPC7, DPP4, RUFY1, ITGB1BP1, GNA15, HMOX1, ERMP1, EFTUD2, PLCD1, SH2D3A, HEBP2, LTN1, ATG16L2, IL4R, XPO4, PDIA4, NFIC, FAM25A, AOPEP, PTGES, PPP1R15A, YIF1B, PLA2G4E, SAP18, DYRK4, ASB3, IBA57, KPNA2, OTUD5, PCNX4, NIPSNAP1, PACS2, RRM2, SWI5, L2HGDH, PID1, ECHDC3, GADD45G, MSH3, SEC61B, DIPK2A, SLC75A1, CACNB4, NCOA6, MIEN1, SLC39A4, INKA1, PTPRE, PTPN3, RBM19, CLU, ENOSF1, IGFBP7, MCCC2, MRPL13, CATSPERG, AP1B1, GFUS, LEPROTL1, NADK, RALGAPA2, CA2, ATP9B, ARPC5L, GNB2, DARS2, RRP36, RAB31, LINS1, REXO2, ESRRA, PDIA6, APOBEC3A, DDX49, FLII, KLK10, PON2, NAXD, EIF2B5, CD5L, JAG1, EIF4G3, IMPDH1, DLGAP2, PSMC3, YES1, HES2, FAM117A, MKNK1, VPS16, ORC5, NBPF12, MRPS21, DYNC2LI1, MKRN2, R3HDM2, TCHP, ZNF765, CMSS1, ZNF846, HSD17B4, CKMT1B, FAM43A, NDUFA11, YIPF1, PPIF, NBL1, AGPAT5, TRPC4AP, EML1, DESI1, TSFM, PHKB, WDR7, GOT2, PLIN3, COG6, SPPL2B, STXBP5, VRK2, ABR, YTHDC2, DOCK8, KLK13, VCP, ZMPSTE24, ST14, AKR1B10, ADPGK, KCTD1, RABL6, NT5C, LIMK1, TOM1L1, BICDL1, SIRT1, DROSHA, KLHDC4, RUVBL1, GFM1, RANBP1, SH2D4A, NARS1, KLHL18, SCNM1, SLC4A7, PSMB7, WASHC2A, ACP5, GPX2, NUCLEOLIN, GALNT10, FUT2, GMPS, SNX19, HAL, NUP214, TMEM79, PGD, ZHX3, RNF181, CROT, POR, GET3, DHRS1, POLD2, PCLAF, PSMD8, REEP3, UPF2, NAV3, NIN, SLC33A2, AP2S1, MLLT10, RBM42, MLLT3, ACTR10, S100A12, DEAF1, SNX8, RAB5A, ID3, NAA20, TXLNA, GPAA1, RPRD1A, FAIM, PRKDC, ARHGEF9, NFS1, EMC8, PLCB3, GBP1, CDC42SE1, POLDIP2, ANKRA2, WDR33, AMPD3, PREB, ZRANB3, IRF7, CCNB1, ATP13A2, TMEM161B, RUVBL2, PPP2R5D, SLC7A8, DPYD, PERP, CCSER2, MRPL28, PPP1R7, LSM2, PRDX4, ARF3, KIF14, KRT6B, AGTRAP, DNASE1L3, MTHFD2L, COL1A2, KAT8, TRAPPC9, SH3GL1, SAMD4B, R3HCC1L, PTOV1, DCXR, ELOVL1, COL6A1, MED8, IDH2, REEP4, RDH12, DCTD, SUMF2, ENO1, PRKCE, SLC25A28, PTGER3, CNPPD1, SPRR1B, GPI, ID1, METTL26, MAP2, SHC1, FAM76A, SLC20A1, NDUFB7, MAP7D2, TIMM17A, CEP192, NSRP1, MX1, PTPN4, CFAP92, CISD3, WWC1, ZNF652, TWSG1, EPB41L4A, KLHL36, STXBP3, AFG1L, TAF11, CWC15, MAPK6, TMEM117, TUBGCP6, MASTL, MAP3K20, PHC3, CYFIP1, GNPTAB, PRELID1, ANKS1B, H2AX, GIGYF2, PNPLA6, MRPL3, SLC10A7, TTC13, LUZP1, TRADD, PLTP, RNASEH2C, SMYD2, CAP2, YARS1, ADRM1, SBSN, NFIA, RARS2, PTGES2, GTF2A2, FBXL12, CDC42EP3, SAMM50, SLC1A5, NUP210, HERC1, ATXN7L1, TDG, STOML2, EBP, TGFB1, CARD19, NDUFB1, ADAM10, ZSCAN31, TPGS1, SAMHD1, SLC39A7, CKMT1A, LTB4R, GPATCH2, CHCHD10, FBXO38, PSMA3, MLKL, ZDHHC21, HIPK3, E2F3, UQCRQ, IFIH1, C19orf25, ANKRD13D, MRPL23, VKORC1L1, ATP6V1H, LTBP4, CAPN15, GPX3, GOSR1, XPOT, CLN3, RNH1, H2BC11, PFN2, PARP9, SLC27A4, CTSC, HDAC4, SUPT6H, PROCR, NMI, RBBP6, SRFBP1, MBD3, MOB3B, COXFA4L2, NDUFS8, NUDT5, SF3A2, SLC35F6, TOLLIP, RND1, EIF6, MEA1, NEDD4, PPIC, EPHX3, IPO9, SLC35D4, MRPS26, SRP19, SPRTN, IL12RB2, DDX10, CENPW, COMMD8, PLA2G3, ACAA1, COL1A1, LRRC59, FMNL2, ELP3, UCKL1, FANCL, GOT1, RCC1L, CHD9, RIPK1, NUDT22, HADHB, CD36, PGLYRP4, DNTTIP2, BOLA3, KRT10, MALSU1, FBXW8, EHHADH, TFCP2, PIKFYVE, PSMD6, TMA7, RIN1, CNTN1, DBNL, DGCR2, E2F4, EPN1, MRPL39, RHOG, EFHC2, GALNT6, FOXRED1, BRD9, TKT, STN1, COA8, COPB1, TPPP3, SSNA1, MANBA, AMMECR1, BEX3, KCNK6, GAPDH, NCKAP5, C6orf89, DENND1A, DYNLRB1, PMS1, CERS3, AREG, DCAF11, IL36RN, WDR11, KLK5, CNTNAP2, NPC2, UBE2O, PCCB, THADA, MRPL20, NMB, ZNF770, APBB2, TRAPPC11, LARP7, UNC5B, SETBP1, SDF4, ZNF592, MICAL1, TMPRSS13, MYH9, GXYLT1, TIMM23, SLC7A11, CCND3, PPP2R2C, ARRDC1, UBAC2, AP1S1, S100A2, GATB, SLC25A39, NDUFA13, PUM3, ITPR2, PIGX, TRIM4, TBC1D9B, ATR, IDI1, SLC7A1, TEX2, DUSP14, RLIG1, CYSRT1, MICAL2, MYO5B, ABCC1, ATIC, NIPAL2, TRMT6, TRAPPC8, DIO2, GPATCH2L, CYP7B1, TET2, RAB11FIP1, NDUFB3, LARS1, SETD1B, C1GALT1, NDUFA12, TBL1X, SP1, ZDHHC5, MFSD12, KCTD3, DDX39A, RABEP1, RASGRP1, EMC3, PARP14, ACTR2, PDZD11, CCDC167, SLC30A9, DDX41, RABEP2, MSX2, TEX101, MRPL47, NDUFA1, SQLE, TDP2, SYNGR1, NT5C3B, KIF22, UQCR11, GIPC2, VIRMA, METTL5, DNAJC5, AFMID, TMEM135, TMEM250, OAS2, FABP5, DCPS, GLRX3, NRP1, RFX1, ALS2CL, ECSIT, TPD52L2, CEP128, CLIP1, MGST1, GLI3, IKBKE, PARP1, SRBD1, STARD10, CAPZA1, PLD2, ID2, PLD1, DNAJC17, APOOL, NABP1, KRT5, CORO2A, CARD9, SLC8B1, SERPINB6, RALGAPB, SEC61G, SPRR2D, PDHB, EIF2B2, TRAPPC13, PSMD13, PIR, ADPRS, UQCRC1, SPG7, MVP, UBE3D, MPZL3, RMDN1, SLC38A9, VWA1, NAPRT, LMAN2, ALDH4A1, C5orf24, CRYBG1, ATP5F1B, FASTKD2, TMTC3, KLF5, FBXW2, PRMT1, NLRX1, KRT75, RREB1, SGTA, CLPP, TP63, PLCB4, KDM3B, CLEC11A, ITFG2, NIBAN2, BMP2K, TERF1, QSOX1, ATL2, TANK, TRIM22, YBX1, CDK6, LDHB, HSCB, NIPAL4, MAP2K2, EML6, TBC1D8, PGAM5, SPAG7, ZNF714, PTPMT1, ICE2, CNOT9, PLBD1, CLCN3, WIPF2, STOM, NOL6, PLXDC2, HIF1A, IER3, RGS20, PARP8, DEF6, LRRK1, HPS5, MAPKAPK5, SDHAF3, CYP20A1, BLVRB, ARHGEF10L, PARP6, ALKBH5, COPS7A, HERC2, PI3, HSBP1, TRAPPC12, VSNL1, TPGS2, EHBP1L1, ADI1, ADAM23, SORCS2, CCDC200, MAP3K11, ATMIN, GADD45B, NR1H2, PDPK1, NCLN, ZFAND2A, GJA1, CNDP2, HSPH1, ZNRF3, HDGF, NFXL1, SMC1A, ZFY, SRSF6, CDK12, MIGA1, VMA21, VPS53, GEMIN6, ARPC3, LGMN, IFI6, LRIG2, TSC2, MTO1, HAGH, OSMR, MRPS25, GPR15LG, DEFB4B, NDUFA9, MAPK3, NDUFB8, GCAT, TM7SF2, SLC39A3, SIN3B, TTC9C, MRPS15, PLSCR1, MSMO1, GMPPB, NDUFS3, PSIP1, LGALS1, MAGED2, CAB39L, ASPG, TLCD3A, TMEM243, C1orf35, PITX1, S100A9, HDHD3, IVL, NFKBID, GTF2IRD1, H2BC5, PRSS22, SCRN2, BICRAL, SEC22A, RNLS, LRIG1, PLK2, BTF3L4, ETFA, KATNB1, TUBB6, SUGP2, AVEN, PEX14, LPIN3, KIF20B, SAA1, DUOX1, NDUFA3, RAB6A, DDX55, SFT2D1, CCDC174, SPTBN2, KLK8, CASP8, METTL23, NPL, DRG1, WASHC5, SLC16A13, CNOT7, LBHD1, UPP1, PLAT, HMGCS1, RPS6KC1, TRMU, CDC42EP1, CTBS, EPM2AIP1, TUBA1C, P4HB, CAMKMT, BORCS5, WWOX, BAMBI, LRRC8E, RALB, AKT1S1, MEAK7, TPBG, TPI1, HNRNPAB, AARS1, PIK3CA, MRPS35, SMOX, RAP1GDS1, AKR1C2, LIN7B, SERPINB13, SSR4, GARS1, HYAL1, TPP1, DLX5, IGSF8, GPR155, R3HDM1, MTRES1, GTPBP1, SBF1, CNPY2, CDK5RAP1, TGFA, ZNF586, PISD, SHKBP1, TMEM33, RHCG, HELZ2, COL3A1, YIF1A, PRKACA, COPG1, AKAP8L, SUMF1, RBMS1, GON4L, KLHL20, SEC31A, RNF214, ELK3, ATP10D, DCAKD, GLUL, PYCARD, SURF4, DRG2, CWF19L2, ELOB, JOSD2, AGO2, KLF11, DENND6A, GJB2, CINP, DPY19L4, VPS13D, MRPL43, EREG, CD24, FAF2, NAA38, WASHC4, MAP4K3, MAP2K5, XRCC6, TTC23, SRM, S100A7A, DERL1, METRNL, YKT6, COX7B, MANF, FUS, PMM2, NDRG4, MUCL1, S100A8, WDR18, TMEM259, CRYL1, AP3B1, PEPD, PODXL2, DDX60, MRPL36, CDC42EP5, H2AC25, NBPF19, THBD, AK6, HSPB8, NARF, AMN, MRPL12, ADISSP, SPCS3, ADAP2, C19orf53, MED23, PDCD10, MRPL33, MRPS7, MAVS, PRMT7, NUFIP2, NMRK1, NRP2, KAT2A, SCAPER, MED29, MTHFD1L, PCF11, IFNGR2, CCT3, PTPA, S100A11, COA4, ATP5MG, CTSL, GOLGA8A, METTL8, ADSL, UBE2L5, DHX32, PIAS2, DHCR7, LSAMP, CEBPZ, CCL20, POMP, MREG, EPSTI1, WNT5A, MVD, SUPT5H, C9orf85, GDPD3, GTF2A1, WDR4, UBL4A, SEC61A1, MVK, KRT1, MARCHF8, PGBD5, TENT5A, MCM3AP, UAP1, PDLIM7, XG, USP45, CTSA, CD58, VCF1, CREB1, NFX1, DOP1A, LRP1, NUDCD3, EPRS1, CPSF3, FDPS, CLOCK, ATP5F1C, SUB1, SIGMAR1, DEF8, ATG10, SHFL, TSEN15, APEH, MRPS9, RPUSD1, MRPS16, CDC26, AFG3L2, CALR, HERC6, RPP38, MIF, HTATIP2, CTSD, ATP5F1E, RC3H2, CABIN1, PTS, SLC24A3, SCAMP2, CCSAP, PSMA7, KXD1, KLHL25, SCAP, UQCC5, CARD14, RANBP3, PIK3R2, TBC1D13, TUBA4B, KRTDAP, EDF1, SERPINE1, ELOVL4, ATP5MF, UQCRH, AASS, NFASC, RPS26, RELCH, ALG3, AP3D1, SPNS1, PUS7L, MTSS1, CLYBL, LY6D, SERINC2, KRT8, TEX14, WDR74, MFGE8, DPM2, STIM1, NCBP2AS2, MAGOHB, GABPB2, DUOXA2, C1orf122, TMX3, SURF2, FERRY3, PNP, PXMP4, RDH11, BICDL2, TXNDC17, ACAP3, ANKS1A, SUCO, GALM, CPPED1, SEMA4B, RRAGC, RAB5IF, LSR, PDCD11, STAT1, CC2D1A, ARHGEF3, SPRR2E, RIOX2, POLR2L, XXYLT1, PLXNA1, H2BC4, FAM110C, GRHL2, AMOTL1, COX5A, UQCC2, UBE2F, CCDC137, MIB2, PPP2R5B, CDC25B, DYNLT1, ZC3H8, RIN2, DLX3, DCUN1D1, USP40, CDK2AP1, EIF4EBP1, MPDU1, SMCHD1, PKP3, TMEM45B, EMC9, MAEA, ARFGAP1, MFN1, RABGGTA, HRH2, TBC1D22A, LRPPRC, RPP40, NDUFS6, CARHSP1, TXN, MYO1C, ARHGAP30, GOLPH3L, SRR, PYDC1, RABL3, NUBP2, BLTP2, NR2F6, PSME2, NME1, MRPL51, DTL, BUB3, ECHS1, MED15, MDFI, GPT2, RAB11A, GNL3, CYP3A5, SMIM29, GCC2, TM2D3, CHID1, SUDS3, RNF115, KDM1A, PRDX1, XAB2, PRMT5, ZNF875, TGFBR3, GRINA, UCHL5, CSMD1, PCNX2, METTL9, F12, HPS1, ACER3, PHF11, LRP10, ZFHX3, FBXL15, DPP3, NDRG1, FBXW4, STK17B, ALOX15B, ELMO3, PET100, LARP1B, PPAN, MAP3K5, TDP1, SNX17, NDUFS5, SNRNP25, ECH1, TPRN, TMEM120B, CREB3L2, GTF3C2, GNS, DHDDS, SPRR2A, HSD17B10, NOD1, TGM1, PYURF, ISG15, PLA2G4F, SCD, BCCIP, CERS4, BST2, GSTM3, PPIB, CPM, TXNDC11, LGALS7B, GANC, TRAPPC3, MBD4, NDUFB10, SMG7, CDC20, ACOT13, CHMP2A, FAM50A, FBXO34, IMPACT, REV3L, SLC39A11, KIAA0930, PCCA, PHC2, EMC6, PPP6R1, IFT54, ATP6V1F, ARID1A, ARSF, CACNA1A, SYK, MCTP2, ANAPC5, CHCHD7, SAR1B, LAMTOR1, SLPI, C4orf33, COX5B, CDK5RAP2, CD164L2, OXCT1, SPRR2B, COX6A1, SLC30A6, COMMD5, TIMM50, B4GALT2, ATP2A2, ELAC2, SHLD2, DCTN6, PCBD2, UNC13B, PHLDA2, RHOD, VAC14, STX3, ELF3, LLGL2, SNX24, KRT14, FBXO9, UPF3B, TTC17, CDK17, ATP10B, FASTKD1, USP16, LEMD2, DTX3L, RPS6KA2, ESRP2, USP18, SNX30, NT5C2, DBI, CCNQ, RFXANK, ERCC6L2, DYNC2I1, SNRK, TAX1BP3, PIEZO1, PALS1, SMARCA5, BAG6, MED19, PSMD3, TMPRSS4, RNF111, DDX60L, GGA3, S100A7, RNPEP, C11orf96, POLK, IER2, MORN2, GDA, RAB22A, PYROXD1, STAT2, ATP8B1, SEC24C, ADAR, MXD4, WARS1, MEGF11, KYNU, ANGPTL4, MALL, SCOC, ZNF75A, SND1, TMED9, CARS1, FAHD1, PAXX, FBXL13, DDX23, SMPD2, ZMYND19, MSH6, TUBG1, PDZK1IP1, TSN, SNRNP35, SLC38A10, ALDH7A1, SLX9, PSMB3, ETFB, NRF1, POP5, GSTP1, ANKRD29, ZNF692, MAPK1, IGFL1, VIPR1, SRC, MARS1, EXOC3, RABAC1, EEFSEC, GYG1, TMCO1, GGH, MRPL52, FARSB, MRPL21, MPZL2, CTPS1, MTCL1, MRPL2, HARS1, EXTL3, PTRH2, AFG2A, SH3D19, SCYL1, ATAD2B, PLA2G4D, AP1G2, ALOX12B, COLGALT1, CNOT10, CCNL2, ALG8, OAS3, NBAS, FBXL6, NUDT16L1, DUOXA1, LTBP3, ANXA7, ADCY7, CST3, KAZN, BDH1, TSR3, EMC10, SP110, RIDA, GCNT1, GORASP2, UGP2, LTB4R2, ARFGEF2, CAMSAP1, PRDX5, TYMP, SMUG1, SPTLC2, ANAPC15, TMEM161A, ATG7, ZNF121, XBP1, PPL, MRTFB, IFI44, ASPSCR1, MAML2, GK, SNTG2, MRPS27, PITPNA, H2BC18, COX7A2, TMSB10, GRPEL1, FOXK2, KIAA0513, TECR, WDR75, JUP, UBXN2A, MEGF8, SECISBP2, ZNF414, DCTN1, DNMBP, FOXN2, CDC16, CPSF1, ADAM15, ATRN, KCNJ15, INTS2, ZMYND8, CNFN, SLC39A6, FASN, COMT, GCNT4, NMU, ABCA12, NDUFAB1, FKBP8, PPP2R3A, OSTC, ZC3HAV1, S100P, BPNT2, PRPF19, UROD, ZNF814, TMEM165, MRPL42, PBX1, MAP3K1, UBTF, SGK1, NDUFV3, SLC44A2, SF3B5, VPS39, MRPL27, SLC25A13, EXT2, TMCC1, RPS6KB2, TFDP1, POP4, ZFYVE9, ZCCHC9, SPIRE2, PSMF1, CEP164, MRPL48, POLG2, CENPB, RPL7L1, MIOS, SPART, PAF1, FAM234A, MRPL4, CTDP1, DUS1L, SNRNP40, SRGAP3, NDUFC1, KANK1, COX6C, MTX2, CRABP2, CCDC120, H2BC8, YJU2B, CYBA, FNDC10, GFOD1, MYCBP2, DHRS7, INTS4, UMPS, IFT74, NDUFA6, ALDH2, GYS1, LSM4, ARL6IP4, ANO9, DEFB4A, GANAB, SSBP1, USP8, RCC1, ENTHD1, KIFBP, FLOT2, GTF3C5, DUS2, PGF, ARG2, PRR14, GPD2, DPP7, TCTN3, IRAK1, SMIM12, RPS6KA4, IP6K1, SPARCL1, SP100, PUS1, GPM6B, SLC10A1, MBOAT2, GK5, PGM1, GHITM, TMEM203, UBE2V1, RNGTT, ABCD4, AGA, PTPRN2, IFI44L, TOP2A, VPS9D1, PLPP3, HAPSTR1, VCF2, ATP5F1D, ABCB8, RRP15, HFM1, TMEM50B, ENAH, PRSS27, PMS2, MAP1B, VPS50, THAP9, IBTK, ERH, CYBC1, LRRC28, AIG1, PPFIA3, H2AJ, LIAS, ARL4D, WSB2, MPP7, FBXW11, NIPA2, SSRP1, ZC2HC1A, TRAP1, PKD1, SLC31A1, SHTN1, MAFB, KRT78, DNMT1, HS3ST3A1, USP42, IFITM3, CAPNS1, AURKAIP1, ATP5MJ, GNG5, RAB26, ANXA4, CYP2R1, NCSTN, GAS2L1, ZNF385A, INTS3, RRBP1, SLC30A5, MRPS18C, ARL2, PKM, RSL24D1, HERC4, CAMK2G, ELOC, SCRIB, COX6B1, CEP57, ACTR6, SLC52A1, MRPL34, ATP5MK, DHX29, KRABD5, GABPB1, ADAT2, ZNF710, SLC16A14, NDST1, SDF2L1, SETDB1, KARS1, SCAND1, EWSR1, CALN1, MICOS13, VPS8, PRR14L, TMEM147, TUBGCP5, SEC14L1, LYRM2, KIAA0319, TSLIG3C, NDUFA8, SAE1, POLR2J, RBFOX3, CIAO3, ERN1, GPHRB, EIF2AK2, TULP2, HSPE1, ACP3, PRDX3, CEP63, ZNF346, DDX31, RTL8C, NAXE, MTMR4, DPM1, EPC1, ZNF598, PDCD2, LEO1, ATP5PF, DYNLL1, CLK1, HSPBP1, CSTF3, MTF1, LAD1, CALML3, GPR153, NSMCE1, POLG, ARHGAP35, ROMO1, KRT6A, PRDM10, ULK4, UFD1, ZGPAT, CXCL8, NCBP1, SNRPG, MTLN, RHOT2, TRAF7, MED1, CBLC, TUBA1B, CCNYL1, ECHDC1, KRT6C, SLC4A1AP, MX2, GFPT2, HADH, FAM162A, CCDC66, CSNK1G3, FBXO2, MMP24OS, HUS1, PRPF8, TRPS1, MRPS33, SLC12A6, DSC2, NAA10, ARFGAP2, GTF3C3, LIMCH1, PLAUR, SART1, KIFC1, SRSF8, ABL2, GTF2H5, SRSF7, PSMA5, PRSS3, PHF20L1, CLEC7A, DNAJB12, LARS2, MYO5A, PPP6R2, TUFM, PRPF4, MAP7D1, MRPL24, TRABD, LCLAT1, THOC3, SLC23A2, TADA2A, SH2B1, S100A16, PTGR1, PHAF1, ACAT2, PPP1R2, ARCN1, TUSC3, MORC3, MYD88, PPP1CA, UBAP2L, ADM, SULT2B1, ZBED4, MBNL3, SHISA5, TCN1, PRKCSH, FKBP15, HTR7, FBLIM1, ING5, NOSIP, SERPINB8, TSLIG1, DCAF15, TRIT1, EXOSC7, TAFA2, MINK1, ACSF3, FBXL18, EVPL, ZMYM5, CSE1L, ZNF124, AKR1A1, CENPP, CDC37, ADH5, ESD, PPP1R10, MTFR1, DAZAP1, SLC22A3

Column: 41419_2021_3724_MOESM8_ESM.xlsx-IM_CD4_T_CtrlPsor_DEG_SigDownGe-Unnamed_0
Caption: chart in (Fig. 3D) and all differential expression data was listed in (SI Table **4**)  Supplementary table 4
Genes (59): CTSW, MYADM, CYTH3, FADS3, CYSTM1, NR4A2, PDE4A, CRIM1, PMEPA1, CSF1, CDKN1A, FHIP1A, EDA, ZSWIM6, BACH2, MYBL1, ERO1B, MT2A, FOSB, USP53, RGCC, IRF2BPL, FOS, SLC38A2, ABCA13, ZCCHC14, MYO1D, RNF168, PHLDB3, BAG3, FNBP1L, PDE8A, VPS37B, GNAI3, MT1X, ATP1B3, EEIG2, MXI1, WDR47, MT1F, PLAUR, PLEKHA5, USP6NL, RNF24, PRKCE, RAPGEF2, GPAT3, ARHGAP5, HLA-DRB5, ZC3H12A, METRNL, EEF2K, ETV3, ZNF331, ARHGAP10, BTBD9, GRK5, MIDEAS, ATF3

Column: 41419_2021_3724_MOESM8_ESM.xlsx-IM_CD4_T_CtrlPsor_DEG_SigUpGene-Unnamed_0
Caption: chart in (Fig. 3D) and all differential expression data was listed in (SI Table **4**)  Supplementary table 4
Genes (1232): ZNF706, ELK3, MRPL34, ARL15, ZNF91, ESD, MT-ATP8, NDUFAF8, NSF, MDH1, GPRIN3, ATXN10, SDHB, RASAL3, CDHR3, TMX3, OXNAD1, EIF2S3, WDR59, BARD1, KLHL2, TMEM154, SLX9, ZNF518A, OXA1L, MAN1A2, ZNF714, ENOX2, FDPS, PDCD5, GFUS, MTX2, TCERG1, RSU1, SEC61B, TBCK, GRK6, VPS13D, FOCAD, PLGRKT, TADA3, KIAA0319L, ARFGEF2, ARF3, HIGD1A, SERPINB1, PCNX2, TRAF3IP3, NOL11, CHCHD1, NEDD9, EBP, SCAI, LETMD1, PFN1, CATSPERB, TMEM135, ARL3, DAZAP1, VPS36, PSMD6, ZNF124, COX6B1, MFSD8, GTF3C6, PSMB7, TRIM56, AOAH, TSPAN14, PTPN13, SELPLG, NUP214, HNRNPR, SYNE1, PKM, MCUR1, COTL1, ANKFY1, CDIPT, KATNAL1, NPDC1, NDUFB10, FLI1, FNTA, ATE1, DCTN4, ISG20, TXNDC17, SCAP, CASP1, NICOL1, ATP5MC3, LMAN1, ST8SIA1, CTCF, PLD1, COPS6, NAMPT, PRR14L, BCAT1, PATL1, SPIDR, TBXAS1, EXOC6, S100A2, TMOD3, CCT6A, TBCB, B3GAT3, CEP63, KYAT3, GNA15, TRAPPC2L, LMNB1, VCL, CADPS, CNTNAP2, CBR4, AGK, TXN2, OSBPL1A, MED4, N4BP2L1, SLIRP, CAP1, ELP6, ANAPC15, SMG7, EXOSC1, MRPL28, PSMA2, CHMP2A, GTF2E2, IRF1, ATP6V1F, DERA, EIF2AK2, SRGAP2B, RAPGEF6, GPR171, SNRPC, IL32, TMCC1, IDE, MRPL23, GIMAP4, SRBD1, CTDNEP1, DPY30, CIT, ENTHD1, GSTO1, IKBKB, PLEKHJ1, RTTN, OPA1, MYO1G, TAMM41, PGS1, ALG5, MICU2, CHCHD5, NDUFS6, THOC7, MSH3, ANK3, GIT2, DDRGK1, SETDB1, EIPR1, VPS50, LPGAT1, BAD, SRSF1, TCIRG1, COX10, SP110, LIMK2, C1D, SMC4, CYTH4, IREB2, DNPH1, RALGAPB, SUN2, KGD4, POLR2J, PYURF, MGMT, ARHGDIA, COMMD3, MCF2L2, NOL10, FEZ2, SEC13, S100A8, PSME2, MRPL3, SFT2D1, NDUFC1, EEF1E1, HNRNPA3, DICER1, TBC1D1, TANK, NUDT5, ATP5MF, IQCB1, CD3G, EIF4G1, STING1, NMI, ACVR1, NSMCE1, DIAPH2, SLC38A10, UIMC1, PSMA3, CENPK, PPP1R12A, POLR2C, DPH6, ASB7, PTEN, UBE2V2, ASCC3, PSMC6, PPP1R21, RUNX2, METTL23, SLC9A9, INTS9, KLF2, KRT5, PFKP, TMEM33, ILK, ATP5PD, CLYBL, ASCC2, COX6A1, PSMA4, TOMM5, ECHDC1, MLH1, RPAIN, LNPEP, DNM3, ECHDC2, TMEM160, STX18, TERF1, CCDC90B, SPCS2, LDHB, GALK2, LYPLA1, HAUS1, UBE2J2, USO1, LSM5, SKA2, APTX, SSU72, LCP2, EIF6, CORO2A, MAST4, SEM1, ACTR2, NT5C, REXO2, MFF, PSMB10, NUTF2, DIS3L2, SUGP2, SNRPB, DDB2, HCLS1, MAU2, TRIM27, CEP135, TMEM126B, POMP, UPF2, PRPSAP2, ARID1A, ACYP2, HMGN2, SH2D3C, SNX2, RFWD3, CLPTM1L, SEC22B, SERPINB4, FAM32A, MXD4, NDUFA6, ANXA5, ZNF143, ATP6V1H, S100A9, SAMD3, MRPL33, SGPP2, CD247, NMRAL1, HLA-A, PSMD13, PPP2R5E, PSMD9, MRPL22, BANF1, SLF2, CRACR2A, ACOT7, DLGAP5, TMEM267, WASHC3, CLNS1A, DPYD, TRAF3, RFX7, ATP5PO, GBP5, STK39, NAE1, PUM3, CXCR6, NBAS, CCZ1B, TAF15, FIBP, HBS1L, DENND2D, NUP93, CYBA, DNAJC13, LSM6, SDF4, GABPB1, DBI, TAF2, DDOST, XRCC4, DECR1, ZNF638, SUCLG2, FAF2, TMED9, HMGB1, PRDX5, PAXX, FURIN, CARNMT1, EHBP1L1, FUT7, PTPN11, NBEAL2, TNFSF10, IBTK, TSHZ2, CCDC18, MRPL4, LYRM4, E2F3, SP100, NDUFS2, GOLM2, DCTN3, GBP1, THADA, BOLA3, TKT, DBNL, JUN, SSBP4, SASH3, TM2D1, RNASEH2B, PSMC4, ABRACL, SEC11C, BCR, DCD, ARPC1B, VPS53, RAD54L2, IRAK4, UQCC2, ROMO1, BCL3, ADA, PUDP, PSMG2, CCDC69, MYDGF, ARPC5, ESCO1, BRF1, DCAF15, NUDCD3, SFT2D2, SNRPD1, EAPP, DOCK8, ATF7IP2, MRPL21, CENPP, SLFN5, GIMAP7, JAK2, UBP1, COPB1, TNFRSF14, PIH1D1, PSMA1, PHF11, FKBP11, TSEN15, IL2RG, SH2D2A, RAD51C, DMAC1, NIFK, IDH2, COX17, COMMD4, VAMP5, SPATA13, CLOCK, PFKL, DHX38, CYRIB, NXPE3, ATP5PB, GLRX5, SATB1, ADAR, TASOR, ITGB1BP1, TOX, RESF1, MVP, USP14, PHTF1, ZNF148, TXNL4A, PIKFYVE, PRKCQ, FBXW8, FKBP5, MIEN1, MCRS1, WWOX, PARP14, EFR3A, PHPT1, CMPK1, PHF10, MAP3K5, NPC1, ATF6B, MAP2K5, UPF1, TRIB2, LMF2, CAPZB, PYHIN1, USP32, ELK4, LYST, ACYP1, METTL15, ATP5IF1, PSME3IP1, CHD9, RHOT1, ZAP70, DCAF16, SERF2, EEFSEC, NLRC3, EFHD2, SCFD2, ZNHIT6, STOML2, CARD9, GDI2, TAPBP, HSD17B10, ZNF655, NDUFAB1, ATXN7L1, SH3BP1, PPP3CB, SMC1A, POU2F1, ASCC1, CYC1, SUMO3, NFKBIA, JOSD2, ICOS, INVS, CMTM8, BLOC1S1, HS3ST3B1, NOP10, ZMIZ1, NDUFS7, SKIC3, LARS1, CUL5, ZNF121, DCUN1D1, SEC22A, NFKBIZ, COPS9, CCDC50, SELL, MRE11, LAP3, CWC15, GGT1, CTDP1, ATP5MJ, CD3D, TOR1A, MRPL36, ZNF346, SLC75A1, NUDT21, SMARCB1, BCL7B, H1-2, PTPRA, CSNK1G3, NDUFB2, PSME1, IL12RB1, ZNF592, NUMB, SDF2, MRPL42, CALM3, SLAMF6, ZDHHC12, ACTB, BLM, TRAPPC1, SRPK2, TRAPPC12, ZFX, TUBGCP3, SREK1IP1, PRDX1, PIBF1, PSMD14, SIPA1L3, MRPL20, PPFIBP1, COMT, FIS1, GPATCH2L, RAC2, SLC27A2, MAPKAPK3, CCND3, ATP8A1, NPLOC4, DROSHA, SUCLA2, LRRC37B, LY6D, PARP9, EIF4E2, CEP192, MAGED1, MED15, DPP7, PPCS, SCFD1, STAT1, XPO7, RPN2, DCLRE1C, NDUFS4, DNAJC3, VMP1, ARHGAP25, FAM168B, SNX5, CEP112, CRTC3, RAB35, SDHAF3, WWP2, CAB39, UPF3B, IL18R1, MYO5A, CRBN, KRT6B, CHURC1, ZCRB1, TTC17, FUT8, PRELID1, TNPO2, SF3B5, SREK1, PPIP5K2, PMF1, SPCS3, CKAP5, NDUFA11, GDAP1, PHACTR2, FERMT3, PAFAH1B3, NSL1, TP53, ZCCHC7, ABCB10, CORO1A, POLR2I, TMTC2, FBXO42, TMEM259, KRT14, ZRANB2, TXNDC15, ERH, BLMH, TSPAN5, RAB3GAP2, URM1, FAM204A, CAMLG, PDE6D, TIMP1, PSMB4, NDC80, RNASET2, LBR, ATR, SLC25A5, MBD5, AGPAT5, C6orf89, METTL8, LDLRAD4, PMM2, RER1, HMGXB4, MRPS34, TWF2, SHKBP1, FAM91A1, H1-10, HSBP1, POC1B, SINHCAF, SCAF8, RGL4, IL26, HERC4, AKR1A1, TRERF1, PUF60, COG3, ADAM19, RAB12, FUBP1, FDFT1, DCPS, RRM1, CARS2, HDAC4, PABPN1, VBP1, TCEA1, SEL1L3, NSD1, FAM89B, GNL3L, GNPAT, VOPP1, RARS1, PUS7L, RBM17, CTNNBL1, CISD3, FBXL4, TMBIM4, COPE, NFYC, LONP2, AVL9, EXT2, MSH2, PTPN18, RBX1, SH3BGRL3, CNIH4, GAPDH, PXN, TRIM22, NDUFB9, PHF14, SH3GL1, ATP2A3, TMEM87A, CA5B, FAM174C, DPP8, TMSB10, MRPS12, PRKDC, HERC2, ELOC, TRIP12, PSMB2, DCUN1D5, PPP4C, WDR11, LIMD2, CEP128, CSTF3, PSMD1, RBM26, MKRN2, TMEM156, PFDN4, ADAM17, CARS1, DTNBP1, SLC10A7, ETV6, RGS19, PASK, NDUFA13, DNAJC17, HTATSF1, PIM2, GMFG, BACH1, ADAM12, VTI1A, CBX5, OTUD4, PHKB, CDC50A, XKR6, WBP1L, CDC123, SLA, GRAMD1A, FAM120B, RPL9, ZNRF1, CLTA, ASB3, ARHGEF12, RNF111, MNAT1, SMARCAD1, IFI27L2, MGAT4A, PCCA, NHLRC3, ATRN, ZFP14, ARHGAP35, GNG5, LDAH, GON4L, DDI2, USP39, ATIC, THOC1, LY96, PPCDC, PRPF6, AP2S1, SCMH1, ANGEL2, PEX2, FAS, YEATS2, PPP6R2, ARHGAP1, CENPM, TAF10, SPTLC1, MAT2B, MTM1, PLPP1, SLC38A9, VPS13B, PDE3B, FRY, ARHGAP4, HIPK2, DLG1, PARP1, GZMA, ELAVL1, DEF6, EIF4G3, SHFL, RAPGEF1, CDYL2, S1PR4, CDH12, AKAP10, NVL, SF3B3, UCP2, YIPF4, MON2, CHCHD7, C1orf122, PELI1, MYO9B, GPR155, ANKRD44, C12orf75, DCAF7, PSMA5, R3HDM1, CHST12, TAF9, CHURC1-FNTB, EPRS1, AATF, KRT17, HNRNPD, IL22, MICOS10, SEC61A1, CDKAL1, ERGIC3, GIGYF2, SRP19, NDUFS8, SLC25A13, PSMB8, ERCC6L2, TBC1D22A, MRPL52, TIMM13, IFI27, ARFIP1, CTSD, MTERF1, UBE2L5, RC3H2, PIK3CD, NACC1, LSM4, CHD8, ARF5, CNOT9, MINK1, ZBTB35, VRK1, ARSG, ALMS1, SLC25A12, HLF, PAICS, UBE2M, MTA3, ZRSR2, UBE2I, RPRD1A, TACC1, SPTBN1, MEAK7, CKLF, BICD1, UBE3C, MRPL51, CCDC25, NDUFC2, FCHSD2, GLUL, SCAPER, JAK3, DGCR6L, NAA25, PPP2R1A, CFL1, GPSM3, CYBC1, PLEKHM2, CCDC12, CALML5, RDX, POLE4, CDYL, TMEM230, ADAM10, CDC42SE1, NDUFB8, TRABD, MTERF4, ZNF407, SDCCAG8, DTX3L, ADH5, CSGALNACT1, PPP1CA, UQCR10, CTLA4, TMED8, BAX, PA2G4, TAF1B, RCSD1, PDCD1, CFLAR, DENND1A, UBLCP1, LRBA, NRDC, XXYLT1, MOSPD3, TUT7, SAMHD1, KARS1, NFATC2IP, GAB3, NINJ2, ATOX1, DPM1, DUS1L, STT3A, LAMTOR2, JPT1, ATP5ME, PYCARD, GRIPAP1, CELF2, NUBP2, SEPTIN1, LENG8, NDUFA8, RNF44, JTB, SRI, SRP9, MPHOSPH9, RNF34, C2CD3, RPS19BP1, INTS10, SNX4, QARS1, TSG101, ORAI2, ABL1, RAB11B, HMGB2, UHRF1, NCKAP1L, IFITM3, CD47, PDSS2, NDUFA12, ITGB2, TNRC18, IFI16, PSMB9, RASA1, TTC13, OLA1, PPIB, UFD1, NFX1, RPS6KA1, MAN1A1, PHC3, VKORC1L1, MTREX, AUP1, MRPS15, CDK5RAP2, GBP2, MYG1, DAP3, CNPY2, SSBP1, BTF3L4, ACP1, CD226, PRKCSH, PARN, ZNF106, CIAO2A, EFTUD2, TFDP1, STX10, LY6E, SCAMP2, BOD1L1, SENP2, SEC61G, PPA2, SDHA, AKT2, CTSB, SEL1L, PDE7B, PPT1, ATP5F1C, SMCO4, FRS2, LAMTOR1, PRPF40A, CTSH, SNRNP70, EMC6, TUBGCP2, NUCKS1, S100PBP, NDUFA9, NIPA2, ZNF362, PRDX3, TXN, TNFRSF25, PSMC5, TSLIG1, XPO4, COA5, UBE2L6, SMC6, AAGAB, PTPN9, ZYG11B, SRGAP2, C1GALT1, RPA3, SF3A3, KATNBL1, PPP1R7, EHMT1, BRK1, DDX60L, HLCS, CASP2, SLC25A45, PIN1, S100A7, KRT6A, BIRC6, WDR1, PFDN6, WWP1, MCM3, LARP7, LMAN2, PPP1CC, ACACA, PHF20L1, DTYMK, UHRF2, PIK3IP1, PMPCB, TFCP2, INPP4A, ZBED4, ERO1A, GAPVD1, TM9SF2, RBCK1, STXBP5, ITGAE, GOLGA8A, TUFM, NUP107, KDELR2, PSMA7, MACROH2A1, TRADD, ZFYVE27, CDK19, STAU2, VPS39, VWA8, PRH1, RUFY2, AGFG1, NDUFB5, PKIA, PSMB3, HDIP1, CSTPP1, TTC1, GET3, ZEB2, EPSTI1, TAF12, ABLIM1, CWC27, EIF1AY, CEP120, PTPRN2, XRCC5, NME1, DDX46, VPS54, TIMM8B, AOPEP, LINS1, HELLS, CCDC66, EWSR1, GRAMD1B, COX5B, UBE3A, RALGAPA2, RGS1, MYO19, CCDC167, TBC1D31, NR2C1, NDUFAF3, WAS, PFDN1, TDRD3, UGGT1, METTL5, ATP5PF, GART, ZMYM4, CASP8, TBC1D10C, TMEM258, EML3, RBM47, RTCB, CREBZF, RNASEH2C, UBE2V1, SLC25A42, GYPC, LAPTM5, XRN1, ACTR3, LYPLA2, PRR5, ZNF236, RFLNB, SNX13, IL1R1, CD7, TBC1D14, ARPC3, AMBRA1, SRPRB, NNT, SNRNP40, DDB1, SYTL2, NAA38, CIB1, TTC14, MRPL13, SERBP1, MAL, NDUFS1, PDCD10, TMEM167A, SENP6, ARGLU1, RGS14, INTS7, TCOF1, NDUFB3, EEA1, PSMB1, DCK, BABAM2, CMAS, KLHL5, CCNDBP1, CD27, ITFG1, PRIM2, POLR2G, FUBP3, ECH1, IKZF1, NEDD8, WDR7, UQCR11, CERS6, SSNA1, ANAPC11, ENOSF1, SSR1, COA1, LGALS7B, KRT16, RRP36, GRHPR, VPS8, COPB2, SLC46A3, PPM1A, BRD7, FKBP1A, ACER3, WDR70, COPZ1, NOSIP, RAD21, CHN1, SHISA5, PHYKPL, ANKRD36, PI4K2B, SMARCA4, NSMCE2, RMDN1, PLAAT4, D2HGDH

Column: 41419_2021_3724_MOESM8_ESM.xlsx-IM_CD8_T_CtrlPsor_DEG_SigDownGe-Unnamed_0
Caption: chart in (Fig. 3D) and all differential expression data was listed in (SI Table **4**)  Supplementary table 4
Genes (55): ARHGAP21, KRT1, GLO1, LMNA, PLAUR, ARHGAP10, MT1F, MT1X, NR4A1, RNF24, PAK1, BTBD9, EDA, DNAJB1, EDARADD, USPL1, SEMA4A, SERPINH1, BAG3, PHLDA2, FOSB, DDX3Y, MAMLD1, CD9, MT1E, TULP2, TICAM1, CSF1, SLC16A10, DMKN, FER, LARGE1, EGR1, KLF5, CHKA, MT2A, RFTN2, TTC33, CASS4, ARHGAP5, ATF3, AVPI1, FGFR1, CCL4L2, FXYD7, HLA-DRB5, RGCC, RALGPS2, MTSS1, RAPH1, PDE4A, LGALS7, DNAJA4, FHIP1A, SFN

Column: 41419_2021_3724_MOESM8_ESM.xlsx-IM_CD8_T_CtrlPsor_DEG_SigUpGene-Unnamed_0
Caption: chart in (Fig. 3D) and all differential expression data was listed in (SI Table **4**)  Supplementary table 4
Genes (437): PSMB2, NAA25, MIS18BP1, TSPAN14, SASH3, S100A9, MRPL51, MYDGF, ARID5A, NKG7, AAGAB, S100A8, FBXO7, KLRG1, IL18R1, TEX10, SSBP1, CLYBL, METAP1, ATF6B, CCL5, XRCC5, ATP5MC3, PSMA1, ANKFY1, TBC1D10C, POLR2I, PRKCQ, ZNF236, AKAP10, PRKDC, GZMB, PDE3B, NT5C, KDM5C, HMGB2, SPCS3, USP39, RNASEH2C, VAMP5, THADA, TM2D1, ITGA4, EPRS1, PARN, SKA2, MAP2K5, SART3, GCNA, HPGD, SUGP2, KIAA0319L, RBL2, DENR, PSMC5, CEP192, PCNX2, SDHAF3, RANBP10, ATP2A3, RBCK1, PRELID1, FURIN, UQCR11, DENND2D, YARS1, ZNF346, DCD, TMX3, APC, RIPOR2, RNGTT, XRN1, LDLRAD4, NDUFB3, CEPT1, TMEM167A, ANKRD36C, NDUFV2, TFDP1, MGAT4A, TTC14, GAB3, ABTB3, R3HDM1, NPC1, DDX50, SRSF1, UBE2E3, ANK3, CCL20, POMP, MDM4, C1QBP, ETHE1, FKBP5, ADGRG5, UQCR10, MAP3K14, OSTC, TUT7, MIGA1, PPP1CA, TXN2, FHIT, DNAJC5, TTC17, ATP10A, MFSD11, TNPO2, ENOSF1, ZNF407, AP2S1, BARD1, IL18RAP, COG3, SUCLG2, GZMA, IFI16, PPP1R14B, POLR2B, PPP1R35, KRT6A, MVP, TAP1, ARL15, DCAF7, RNASEH2B, TRIP12, UBE2G2, TTC1, A2M, SLC30A7, PHKB, ST8SIA1, ACACA, AGK, PRF1, ZRSR2, CYCS, DYNLT1, ECHDC1, TXNDC17, RPRD1B, S100PBP, TNFRSF14, LONP2, TAF1B, ZNF655, POLR2G, RPA3, MACROH2A1, SP110, CMTM8, DNAJC13, FRY, CCNDBP1, PSMA4, MAP2K6, PSMB9, EIF6, SREK1, ZRANB2, CMTM3, LYST, NDUFB8, PSMB10, ATXN10, D2HGDH, TRAPPC1, TBC1D2B, ILKAP, APOL3, SHISA5, RBM17, RCSD1, GNLY, WWP1, PSMB3, PSMD8, UBE2N, TRAPPC2, ARHGDIA, FKBP11, LENG8, IFI27L2, PTPN13, AP2M1, PAXX, WWOX, TDRD3, NEMF, ISG20, MTA3, CMC1, EPHA4, GSTO1, PIN1, NDUFC1, DPP8, SSBP4, SH2D2A, KARS1, NDUFA2, ATP5MF, SF3A2, PIGL, NIPAL3, TBC1D1, SLC44A2, PPP6R2, TMED9, SCMH1, IL12RB1, MAGED1, APOL6, SLC46A3, ATR, ATAD1, TNFRSF25, CCDC12, PRMT2, SP100, CATSPERB, CFLAR, TRIM56, PLK3, GBP2, HMGN2, SIDT1, H4C3, PSMA3, PSMC6, ITGAE, RGS14, COA1, CARD8, SRP19, SNRPF, MBTD1, SRM, RER1, UFD1, TBC1D31, FRMD4A, XAF1, FBXW4, CXCR6, IFITM3, NDUFS6, PSMC1, SNX13, CDH12, LPGAT1, SECISBP2, CORO1A, MSH3, PSME2, STAT1, SHFL, AFG2A, PARP1, GYG1, UFC1, FGD3, SSNA1, CRTC3, EPS15L1, ZMYND8, NDUFA6, TMC6, DECR1, PTK2B, CCDC69, MAEA, PTPN11, RFC1, LAG3, URI1, TMEM156, CDC40, TRPS1, GOLGA7, AGPAT5, PLAAT4, TYMP, TAPBP, KRT17, IDH2, RPS19BP1, PPP3CB, TTC27, RBM26, FBXL4, DBNL, ZNF254, LARP7, JAK3, NDUFS7, FAM89B, ZBTB16, GIMAP4, AURKAIP1, TANGO6, CEP128, TAF2, ADCY7, IL12RB2, SLIRP, DPP4, MRPL23, LMAN2, SEL1L3, ZNF33A, AKAP7, UPF2, KRT16, KANSL3, UIMC1, GIMAP7, HLCS, RANBP1, VPS45, H1-2, FUT8, CYBC1, MTREX, ACBD6, CCDC66, TARDBP, SMC4, HNRNPR, PDCD1, SLFN5, TTC13, MZT2A, PMAIP1, ITFG1, XKR6, RPS28, FRS2, HLA-A, S100A7, MPHOSPH9, CHURC1-FNTB, LSM6, CCDC7, TBK1, FLI1, NEDD9, S100A2, DMTF1, LYAR, CD47, GBP1, IRF4, SEPTIN1, POLR2J, ARGLU1, FBXW5, SCFD2, STK39, NDUFS8, HLA-F, NSRP1, GPR171, BICD1, PARP14, SKIC3, ARL3, MT-ATP8, NEDD1, GZMH, XPO4, STAU2, NICOL1, INVS, SLC4A10, WDR59, RGS9, MRPS5, SOCS3, UBE2L5, ZAP70, HCLS1, CENPK, VTI1A, PIBF1, SYMPK, SRBD1, SERINC5, RPL9, USO1, LINS1, R3HDM2, COMMD10, DDI2, ISG15, SPRY1, GLCCI1, RASAL3, DPP7, CD7, CD27, PHPT1, PARP15, MDH2, MAP3K5, NSD1, IFI6, CRADD, GBP5, ASB3, ZNRF1, CARHSP1, CCZ1B, RALGAPB, YIPF4, PZP, LYSMD2, SLAMF7, GTF3C6, MARK4, KRT14, SUMF1, PYHIN1, EPSTI1, CARD9, SMC6, LIMD2, ATP5ME, DUT, SUCLA2, PHF11, OXNAD1, LRPPRC, TCERG1
